Paper: PMC12466240
Gene lists read by software from the paper's tables and supplementary files (Rummagene). Names were converted to human gene symbols, whatever the organism studied; row order is not kept.

Column: main.nxml-Table_3-Number_of_samples
Genes (7): RPS20 RPS19 RPS18 RPS17 RPS15 RPS13 RPS16
